Paper: PMC12709793
Source: Rummagene, which extracts columns of genes from supplementary tables. Genes are given as human symbols even where the study used another organism, and not in the table's order.

Column: 12864_2025_12316_MOESM1_ESM.xlsx-S15-Table_S15_The_correlation_analysis_using_the_DEGs_and_differential_metabolites_between_F__X_and_M__X
Genes (297): CWC27 CYP51A1 DNA2 NDRG1 C9orf72 SNCAIP CEBPD PLAA SPON2 DUSP6 EOMES LY75 SLC41A3 MSMO1 SRFBP1 MAF SDC1 WDR6 KLHL24 PRTG LEMD2 NEDD4 MYF6 MRPS30 AGPAT2 KIAA1217 LYRM7 IP6K3 TENT5C TXNDC16 SLF2 CDK7 RICTOR CDK2AP1 PLD1 GADD45G TBX18 BNIP3 PLPPR4 SEC24A P2RY14 MT-ND1 CNTFR ASPA HECTD2 SH3RF3 LRRC8D PLOD1 TRIM23 PLCG1 AKAP9 LMBRD2 SLC10A7 CAVIN4 ZCCHC7 SNX24 DNAJC6 PTCH1 FILIP1 TNIP3 COTL1 LPL TNFRSF11B GHR MAOA WNK2 TBCA CHMP6 MCUB GKAP1 PTPN22 FGF1 RPL17 SS18L1 UNG SIRT4 GABARAPL1 FECH ISCA1 RGCC POU6F1 ISOC1 AMPD3 CETN3 SPTY2D1 TRIM55 MB TGM2 FSTL4 CHAC1 RAD23B BARX2 SRP19 BTN1A1 DHCR7 RBM43 JMJD4 TCAIM MED18 CMSS1 PLCD4 TIMP3 KCNQ5 PAN2 FLI1 PARD6B RAD51 FNDC5 HDAC7 CMIP INSIG1 RHOF CAT TACC1 PFKFB3 ULK1 LBH RHOB CDC14B KREMEN1 ZAP70 ARK2N RAB9A PSME4 ZFAND5 ALDH7A1 MTCL2 BBS5 MSH3 PM20D2 UBE2C PDK4 MCF2 IGFBP2 CTR9 PALM AFDN ABCC5 LMNA ARHGEF10L GPCPD1 CPEB3 FYCO1 ASB16 PANX1 LAPTM4A B4GALT4 ATF3 CCR6 RGP1 TET2 YWHAQ PIK3R6 L3MBTL3 FSBP NYX EIF4G3 ARHGAP28 ABHD4 C9orf85 KLF15 TMEM86A ARHGEF7 SLC38A7 INTS6L LRFN1 MRPL17 FLRT3 LIN54 ELOVL1 DTWD1 HOMER2 IGF1R RUBCNL HECTD1 DHCR24 WDR70 GPR171 TSC22D1 NGEF MAP3K15 LDLRAD1 TM6SF1 TMEM119 ANO5 NOTCH1 GADD45B SNX20 EXOC6 TPP2 ZCCHC9 SYNE2 TOMM5 CEP85 SETBP1 TRIM33 PRSS23 SLC18A1 LHX6 RIMOC1 POLK HS6ST1 LRRC2 CHODL ZBTB20 AQP9 CLIP1 AOPEP PPFIBP2 CEBPB HOXA1 TMEM182 ZRANB1 WDR36 GNAI2 SH3PXD2A CDC34 KDF1 MIDN CASTOR2 MICAL2 KCTD20 ALPK1 ACSBG2 TEX2 RAI14 TEC ANKRD9 FASN GATA3 VCP SAPCD2 SLC68A1 NAA25 TENT5B AQP4 CEP85L SNAP47 WDR41 LHFPL6 MCL1 PPM1M LMCD1 EYA1 WHAMM HSPB3 CTNND1 PDLIM7 GRK6 PEBP4 SNRK HTR7 PLS3 CCNH KDR ABLIM2 ENPP4 RUNX1 SLC38A6 PPTC7 CCPG1 MOSPD1 KLF9 POLR1E FUT7 TBC1D24 MYADML2 SLC7A5 GRAMD2A MUSTN1 WBP1L LSS YPEL2 TNC NSA2 TRIM63 NFIL3 TFRC MTREX KL BEND6 RRAS ATL1 PDLIM3 KCNH7 PLIN4 RIF1 GSTT1 THAP9 CASP10 ETS1 BRIX1 SQLE PNPLA8 DDX55 BMP7 ANKRA2

Column: 12864_2025_12316_MOESM1_ESM.xlsx-S16-Table_S16_The_correlation_analysis_using_the_DEGs_and_differential_metabolites_between_F__T_and_M__T
Genes (353): ZNF608 MKX FGF10 RSAD2 DBN1 YTHDC2 FUT7 SP8 RIMOC1 CEBPB NDUFAF2 FSCN1 RTKN2 TUSC3 THEMIS2 ALPK1 TEX9 DHFR FGL2 C17orf58 WBP1L KIF11 NHERF1 GKAP1 ARB2A ANKRA2 COMMD3 YPEL2 FAM13A DOC2B VWA1 ZFAND5 CDO1 KLF2 GJA1 IFT74 CIDEC P2RX7 MFAP5 PPWD1 KIF21B COX5A SYNGR3 PCSK1 APOD GCGR CEBPD ADRA1D HPD CYFIP2 BCL6 TAMALIN MSMO1 OAF EHHADH PTGFR ARHGAP30 SCIN KAZALD1 PFKFB3 TTLL9 ACVR1C HK2 MMRN1 IL2RG PKIB FABP1 RBM34 MYBPHL MPZL2 SLC47A1 LHFPL4 MB SNCAIP RAB11FIP4 METTL25 MYOG MYO7A PDZD2 SPC25 BCL2A1 FKBP10 CD8A CAMK4 ZNF831 TNFRSF10B EMILIN2 ENC1 ISLR NKX6-1 TET2 DCX TMEM198 WDR6 IRF4 PPFIA4 PIP5K1B RUNX3 EVA1C CAPN5 SQLE CX3CR1 AKR1D1 POU2AF1 CPLANE1 SLC35F1 PRDM1 GRB10 JCHAIN ATP6V1G3 ZCCHC9 ELFN1 PHLDA2 NDC80 SLC1A1 SLF1 EGR1 PANX1 CCDC85C BTN1A1 MED18 SNTB1 AKR1B10 PTPN7 PTPRC KCNJ15 NR4A1 LUZP2 IL2RA RPS6KA1 COCH CNTFR HTR1E JUND TNNI1 HSDL2 AK6 EMP1 TMEM35B NAV1 RELT TOMM5 TBCA BRICD5 ALOX5AP WNT2B INPPL1 SEMA3D IKBKE TENM1 SLA ATF3 NLGN3 ATG10 IL1RAPL2 DUSP8 PCNX2 CREB5 EPB41L4A DDR2 DMC1 SNX24 COL12A1 ZNF385A CDK2AP1 CSRP3 UBASH3A SMC5 ZNF469 CLCF1 ADAMTS8 VPS37B FABP9 MYO1F VCP ESM1 ABRA FBLN1 EPHA5 COX7C AOPEP SERPINF2 NCAM1 NDUFAB1 LSS KLF5 CD200R1 SHOX2 IGSF21 LZTS3 ENPP4 SDK2 NDST3 FGD4 PRUNE2 SH3YL1 ARL4C INIP ABTB3 RFESD JPH3 GALNT6 LPXN DUSP15 CLDN5 ANKRD9 KLHL38 SEMA3F KLHL40 GRIN3A NUP210 AIFM2 SIGMAR1 NRROS SERTAD2 CETN3 LACTBL1 PAPLN F10 LONRF1 GFPT2 INHA CYP51A1 RPL3L DACT2 ST3GAL1 CCDC137 CNTN1 MCF2 MRPS28 GRAMD2B NMRK2 SLIT3 SPON2 NTNG2 BARX2 FAM124B RRAD WDR36 DNASE2B MYOZ2 FABP4 ATP6V1C2 LHFPL5 NDUFS4 FBXL22 FSHR FAM174A ETS2 BDKRB1 CWC27 ATP5ME TUBA1B HPGD AMPD2 PLIN1 DCLK3 NKAIN3 PEBP4 ASS1 GADD45G MRPS30 B4GALT6 DPP4 OLFM2 RCAN1 SLC10A4 PSTPIP1 CRYM IKZF3 MRPS27 SRP19 PTGFRN PROM1 SSTR2 LDLRAD1 PON1 PLAC9 MYL9 PAK5 BOLA1 STAT4 UBAP2 GRAP2 ABCG2 TBX18 RERG HOGA1 ANXA13 CYTIP SLC38A3 SMOC2 MUSTN1 CPN2 DSEL ZMAT4 FAM110D EDA2R MSRB1 RBP7 KCNK3 MYL3 ABCB11 MRPL17 CPAMD8 XPA WSCD1 LAPTM5 GLRX BRIX1 TENT5B LBX2 SEMA3A CCR7 TRIM55 OLFML1 TMEM278 MGARP ACE RAD1 DNAJC15 AQP11 PPL TLR7 IGSF3 XRCC4 THBS2 PDE4D SNAP91 DTWD2 KCNG4 POSTN ISM1 HBEGF EYA1 NXNL1 DOCK2 HOXB3 GALT TC2N CCDC141 FOSL2 ROR2 HMOX1 P4HA3 CHCHD10 NPL DHCR7 TNFRSF13C FNDC1 CHRNA6 PVALB COL13A1

Column: 12864_2025_12316_MOESM1_ESM.xlsx-S18-Table_S18_The_correlation_analysis_using_the_DEGs_and_differential_metabolites_between_F__T_and_F__X
Genes (874): HAT1 CLCN1 ACAA2 ALKBH5 COL4A1 RNF130 SMTNL2 FAT1 LIFR CA8 MUSTN1 DYRK3 DPP8 FGFRL1 ZFAND6 PLA2G2E ACADL ENTREP2 MYBPC1 ZBTB40 GAPDH PGAP6 PPP1R14C APOD C10orf71 WDR6 MICU3 RGS4 HTATSF1 MT-ND6 SGCA EGLN3 CSRP3 AQP11 SH3KBP1 CRYAB PPDPF CACNA1S ZEB1 STK17A APOH PLCB4 MYBPHL ZC2HC1A DGAT2 PPP1R3A SLC60A2 GRIN2C PLPP7 CHST9 MASTL TAF6 MYO18B EML4 PHLDB2 P3H2 PHKB GPD2 ZBTB24 PCSK6 UBE2C ATP5MC1 ADAMTS8 ZHX1 NHLRC1 FHL3 HOXA1 ARIH2 TPPP TNFRSF9 CYP1B1 IRS4 GJB6 GPI SLC25A11 TGFB2 FAAP100 CAMK2A SPSB1 HOXB9 DDX3X MYOT WWC2 KLHDC3 ATP6V1C1 ARHGAP11B SGSM1 INSIG1 WFS1 PAK1 PITPNM3 TSPAN15 PHACTR2 PMS1 ASPN ZSWIM5 CD24 SLC45A4 MCEE NMNAT1 EGFL7 FNDC5 FOXO1 RHOBTB3 RHOBTB1 KY GYPC GRAMD1B RSRP1 CACNB2 BBS5 CDH15 KPNA1 MEIS1 CPAMD8 PLN PDK4 COTL1 PGK2 GPAM SEMA3B AXIN2 SLC19A1 NDUFV3 DES ETF1 CHKA MYL3 BOLA1 ZC3H12A PRR5L PRUNE2 CS NUAK1 RBM45 RBMS3 GTF2IRD1 ALDH1A1 PDE1B TALDO1 ZZEF1 MACF1 GPR160 JMJD6 LARGE2 RTKN DNAJA4 SLC16A3 CNKSR2 MSANTD3 PKLR CNOT12 MCCC1 HACD4 TPM1 PLEKHG5 TMEM204 RNFT1 GPN2 CYP2U1 SLC38A7 METTL21C RALGPS2 SLC8A3 ST3GAL1 CARNS1 DCTN1 STRIP2 BCCIP SOX9 WBP1L GULP1 CAST BPNT2 TNNC1 LDHB EDNRB FYCO1 PRKAG3 KCNQ5 NRAP TMEM186 LINGO1 HACL1 OPN1LW ANKRD2 SLC16A9 SLC37A4 ZNF365 NUBP2 WDR76 FLNA IDH2 CAMK1D ABCB1 PDE3B KLHL30 HSPG2 LRRC40 PECR ST6GALNAC4 DENND2A RGMA CNOT1 KXD1 ZBTB47 FXYD6 NRSN1 PTCHD1 TTC24 SEMA3C NGEF LRP1B CLYBL PNPLA6 MPP7 PACSIN2 SMPX CREB5 COQ8A DLAT HIC2 PLPPR4 ADD2 TCEANC2 RASSF9 PTP4A3 CCDC141 KCTD20 TRIM54 TCIM KCTD15 KNG1 DLST ANKRD6 CAT DNAJB5 NR2F2 JADE1 CDON TET2 KDR ABLIM2 MSC PPM1G ABTB3 PROKR1 PPARA ERG EIF2S2 ESRRB HOXA10 GPD1 ARHGEF9 ADGRD1 TMEM120A GOLM1 GANC SRSF4 LMCD1 IGF2 KCNK3 ATG9B SOX18 ONECUT3 CMTM8 SPSB3 CNOT4 NDUFS2 PIGA TOR3A FAT4 TPM2 MSI1 MYH10 MLEC KLHL40 EYA1 ZNF503 UBE2Z GPD1L PNO1 HIC1 MB OTUD3 GPAT3 B4GALNT3 ZNF207 LYRM2 INPP4B SEMA6C PXDN STAU2 CD164 ABAT TMEM26 NRGN PPP1R12A MYADML2 SLC26A5 DPT VPS37C SNX20 PPL FRMD3 PTN TGFB3 NETO2 SLC4A7 GDAP1L1 POLA1 SLC31A2 RAB40B ADRA1D ENDOD1 KCNG2 HSPB2 EPHA5 CPT2 CRHR2 TMOD1 FITM2 AQP9 MAPKAPK3 C1D KLHL3 SIM2 MYO1D NT5E HS3ST5 MINPP1 HOMER2 MIMS2 ALG2 SLC19A2 PPM1J OCLN GRAMD2A ZFP36L2 EIF4G2 KCNC2 MCM4 METTL6 NDE1 FGG SETBP1 ABHD6 IPO13 BTC KCNF1 BLMH CLIP1 SH3BP4 FMOD SFRP4 UQCRC1 KCNN1 ZC3H12C RAMP1 FBXO48 ABCD4 TP53I11 ALB LDHA TNPO1 MTMR7 PHKA1 SRXN1 TMEM278 DHRS4 PTGR2 CELF2 FBXL15 ADGRF5 UQCC5 SAPCD2 MB21D2 ISOC2 GADD45B MLLT3 GRM4 UCP3 THSD7B DNAJC28 LIPT2 BLVRA COBLL1 FAM174A RET TP53RK BZW2 BMP4 TMCO6 G6PC3 HADHB ABCC8 TMEM108 PIK3IP1 FAM221A USH2A GPR171 OLFML1 SYNE2 PGM1 MAGI1 PMM2 KCNH6 TPI1 ABCF2 GLUL CTTNBP2 ASRGL1 XIRP1 MCF2L MAT1A TBX1 CRYL1 EPHA8 NCAPD2 PGM5 DGKH AGPAT3 CARHSP1 PAPPA NSG1 RRS1 PLEKHN1 SAMD8 NECAB2 MAPKAPK5 EDA2R TSC22D4 PPARGC1A ITFG1 UBE2Q2 MYL2 HYLS1 SLC25A34 AKAP12 HPSE2 CEP162 APOA4 FZD4 TCN2 CCNB1 SYNPO2 PGD CHRND ZNF703 NPR3 TRMT13 BORCS6 TMEM9 TMEM183A TTLL7 RAP1GAP ACAT1 TMEM41A CCND3 STYK1 ZNF366 LMOD2 PDHA2 OGN PRXL2A HADHA NEXN HEYL CIDEA DOK5 BAHCC1 INPP5F AMPD1 PCMTD1 HOXC10 ARTN ADAMTS15 APOLD1 SVIL AMBP ST8SIA2 FBP2 PSME4 BMP5 ATP7A PVALB HOXA5 KLHL22 DDO SLC25A47 SLC38A2 COL8A1 VKORC1L1 SLC7A5 TTLL4 COX6A1 EDA MYC THSD1 ZBTB20 SEMA3F BPGM TRIM55 ASB4 CALML4 NAPEPLD EAF2 CDC42EP4 PDK2 RNF207 C1orf50 MICAL2 CPD CLN6 PCNX4 PIGR CACNA2D1 ZMAT4 GLO1 RELT CACNB4 B3GNT5 FGF14 MCM10 TMEM200B VWA1 NFIL3 TTL SIAH2 FGL1 NNT RPP25L PITX1 SV2A ACSS2 RHOJ AGL ECHDC1 FAM110D ABRA PCBP4 SPIRE1 RRAS PPP1R1A TIPE3 ITPKB SEMA3G NOX4 DECR1 CYP39A1 KBTBD13 MYOZ2 ANKRD9 SNX30 PPP1CB HBA1 CEBPD ST8SIA5 PTER TMEM132E SPP1 KCNJ16 ASB2 HOGA1 ATP2B1 BAG2 ZDHHC12 MYRF RETREG1 SNTB1 FGA PTP4A1 PFKM FBXL22 ARHGEF10 ANGPTL1 HSPB7 FAM114A2 TCAIM ARX PANK1 ARFGEF3 PNPLA3 VWA8 RPUSD1 ADAMTS9 MSH6 CCR6 PDE7B ESRRG GART TMT1A CPT1A TMEM164 NCBP2 HOMER1 ESCO2 SCAMP5 CACHD1 G3BP1 BEND6 ME1 MAP1LC3B TSLIG3A RETSAT DCP1B DMD CALM2 ADORA2B CBFB RCAN2 C8B ERBB2 GUCY1B1 PSPH GLRX STYXL2 AVEN PGF CNST TEKT1 ABCB8 STK38 ASPA KCNH2 TSG101 EIF4EBP1 ADAMTSL2 SLC38A4 FGB SKIC3 GLS2 COQ7 OSBPL6 HSP90AB1 OLFM2 SLC5A6 ZC3H13 EDAR PDE5A ABHD18 GRTP1 ZFHX4 MIPEP ACO2 PCOLCE2 CHRDL1 DENND4C SYNJ2 CLSTN2 TM6SF1 GPC3 PKD2L2 ARHGAP40 PRIM2 MGARP TOM1L1 CD36 DUSP1 FBXO39 ASB14 HES4 EPN3 CNKSR1 NSMF ROR1 RTN4IP1 ACOT11 ADAMTSL5 ATP6AP1 CDA GJC2 FAM13B ACSL1 JPH3 ENAH MBOAT2 AGXT2 NHSL3 TRAK1 NR4A1 ACAD9 GLA IQUB FNIP2 CEP131 FGL2 CCDC88C SLC41A2 LRCH1 DNAJC6 PECAM1 FBP1 ETFA MYOZ3 HACD1 MYOC PDK1 HYDIN PHF3 SDC1 SLC4A1AP MAP1A LMO4 AOX1 KCNH7 NUDT1 VOPP1 CAMK2B SRPK2 CFAP70 PGM2L1 OIT3 PPP1R3C NISCH PNPLA2 ANGEL2 SERTAD2 NTMT2 SYNM FRMD5 CCDC149 KLHL25 TECRL MAP3K4 SLC9A5 SDC3 NPHP4 ADPRM CFAP44 TSHZ3 EN2 UBXN10 PGP MAVS ZNF385A TPMT MMP7 LAMA1 KDF1 SLC25A43 ACSL4 RAI14 ASB18 GFRA2 STRBP UBXN2A AMY1A SNX2 FILIP1 MYLK2 PANX1 TFEB AGBL1 ZNF106 GSTT1 GJB2 RAB20 PFKFB3 PDZD2 CHP1 HECW2 RAPGEF5 NUP43 ZIC1 LGI2 MYOM3 HOXC9 HSF2 IMPA2 RCAN1 RASGRP3 MTFR2 KCNJ2 MKNK1 PGAM1 SLC44A3 ESCO1 GIPC2 SUOX FABP3 AFG1L FIG4 LAPTM4A GEMIN8 ACOT13 ECI1 TLE5 NPNT SYNC TMEM233 MMEL1 KAZALD1 MYL12A SLC38A3 HES1 STXBP5L LBX2 KCNMA1 AK1 DAPK2 ECM2 NPTX2 RRAD ENTREP1 DOCK9 TMCC3 PPM1M COL12A1 DYSF TDG RPS27L TMEM38B LGR5 GBE1 B3GALT1 SNRPD1 ACP2 ANK2 MT4 TBX15 ORAI3 GCN1 HOXA7 TBX4 AANAT RNF150 NAALAD2 RASL12 PRDM11 CA4 EGFLAM SYNPO2L ACSBG2 SLC16A2 ZFYVE1 GALNT14 TIMP4 TBX5 OTUD7A PIAS3 FHL1 BCAR1 PPP1R3B NOLC1 SLC16A7 ABHD3 TTR ZC3H12B DUSP14 FAM13A P2RY14 AGPAT2 RHBDF1 CHD5 LRRC2 CDYL2 GREM2 GSTK1 CPED1 PLCD4 CASP14 DNAAF10 STARD13 MDH1 RIF1 MCCC2 VAMP1 ECH1 DPP7 TANC2 IP6K3 TMEM65 TNFRSF19

Column: 12864_2025_12316_MOESM1_ESM.xlsx-S20-Table_S20_The_correlation_analysis_using_the_DEGs_and_differential_metabolites_between_M__T_and_M__X
Genes (1507): ADRB2 KCNN1 MT-CO2 SEC24A CASP14 FOXN2 MAD2L1BP EGFL7 SLC25A11 ANGEL2 PLAU FHOD3 SLTM MGST2 DAB2 EIF4G2 IFT74 LGI2 SH3RF3 LRRN4 ME1 DMTN CD164 MED10 RHAG ZNF518A NCAM1 USP38 GPD2 HIBCH LIPT2 NDUFS1 MCM2 NOX4 ESRRB SLC16A1 NTMT2 PRXL2A SLC16A3 EPN3 CRYAB PRKX RHOBTB1 BZW2 CALM2 SNX30 NHSL1 CNOT9 MED13 MTMR9 SLC37A4 CPT1A MYL2 BCL2L10 SIAH2 FGFRL1 CNKSR2 HYI RRAS MTSS2 RNF139 MIPEP DUSP7 STK39 PPM1K COX5A FMOD RHOBTB3 STK10 CALHM5 CEP250 HTRA1 CAVIN4 RHCE AGL WIPI2 SLC4A4 CADPS2 SLC38A7 GYPC AIFM1 CYSLTR2 CDC123 PTP4A1 SLC25A5 TMEM37 BMP4 ABRA ARTN TMEM165 BPNT2 MYO6 TOR3A ABCF2 CLEC3B HOMER2 ADPRM FGD5 NUDT2 RASGEF1A RND1 NDUFS7 PPP1CB HOXB7 ST6GAL2 RAD51D PDZD2 MYO18B HACD1 DHRS11 DAPK2 SAMD8 ATL1 MAP1LC3B CDC73 MMP11 EVA1C KIF5C VRTN PLIN4 HS3ST5 TMC7 CGNL1 FAM149A COQ7 ARL6 SULT1B1 RBM43 SLC25A34 GATAD2B EIF4EBP1 CAV1 OLFM2 INTS6L TRPC4 JMJD6 ZNFX1 ZWILCH PLPP7 DBI PLCB4 RASSF8 ADAMTS10 B3GNT9 HSPB8 KIF26A AVEN MID1IP1 MT-CO3 WWP1 LMCD1 RBPMS2 RARB ZNF326 NOTCH1 PLN METRNL ASB4 CD36 CRYL1 SPRTN FBXL7 TMEM33 KLHL10 USE1 ENG TMEM186 SMC4 SOD2 ZDHHC15 GPR157 BAAT KLHL22 GATA2 DRD1 TMEM200B DPYS SEPTIN10 NRGN CLMN SOX6 HOXB6 MT-ND4 SMIM5 PNPLA3 VWA8 CHRDL1 FNDC5 BPGM MAVS EBF3 SHPRH RBBP8 ACAA2 MAP4K5 KLF7 TNFRSF21 PTGER2 PLEKHG5 INTS12 CPEB3 ABCB1 GABPB2 COBLL1 DLST ETFRF1 FABP5 TMEM117 SNX2 XDH TJP1 FGGY BAG2 TNFSF15 MT-CO1 NUP210 RIC1 SLC22A23 CALD1 ESM1 LY96 SGMS2 MAT1A CEBPD TARBP1 ADD2 TP53RK STING1 CPT2 NLRX1 RHBDF1 CEP85L AXIN2 AIRIM CAMK1D IVD EMB TBX5 TP53I11 TMEM82 DNAJA4 MCM10 GPD1 CMTM6 MYL3 SLC25A22 RPS27L SASH3 ANAPC16 MSRB1 PGM1 ZNF207 AK1 DOCK10 PDHA2 SLC18A1 PPIP5K2 JCHAIN FANCL VIPR2 TBCC NFYB GADD45B PTPN22 C1D PEX11B MAP3K4 TPI1 CANX UBXN2A CTR9 PLA2G15 LRRC47 FBXL22 NDUFB2 ANKRD49 PVALB GFRA4 GP9 TLCD4 KIF3A ORAI1 SSBP4 G3BP1 RRS1 GALNT11 ACAT1 PECAM1 SLC7A4 JMJD4 TPMT GBE1 LARP4 FAM13B NTN1 BRI3BP HPS1 EPHA7 SMTN PKLR SLC38A2 PPARGC1A SCNN1G CACNB4 RASL12 IDH2 TTC9 IRS4 CHD7 ADORA2A CCNJL CDON DACH1 SEPTIN8 ASB16 BAIAP2 COX6C GLO1 ADAMTS17 PCSK2 ADA2 UTS2R DDX3X HAUS1 SLC6A9 SCNN1A MECOM ENDOD1 COL13A1 MUSTN1 MTR TEC ACO2 HPDL RGS3 RGS5 VWF SIX2 SLC25A43 COCH ABHD17C HELZ2 UQCRC1 KIAA1671 RPS6KA1 LOXL3 CCDC88C PNPLA6 P3H4 DGAT2 IGSF6 HUNK NRP1 SP4 SNRNP35 MDH1 GNB5 DNAJA1 HADH RSAD2 PALM ELL2 UQCC5 STAG2 STK17A TPPP IFITM10 AZIN1 IL1RAPL2 ANAPC5 RASGRF2 PLXND1 FGD6 EIF4G3 ERG FGF14 SS18L1 NECAB2 DOCK9 SLC12A4 NR4A1 RNF213 PSME4 SLC44A3 GOLM1 CDC20 NBEAL1 DNAJB1 HHIPL2 YWHAE HSPB7 RAD51B INPP4B HBA1 EPAS1 MAPKAPK3 TLL1 IMP3 MTMR11 CALML4 NDUFV3 SLC6A4 ALDH1A1 WHAMM CLYBL MYLK2 VIT MXD1 P3H2 HEXIM1 PITX2 CDC34 SYNM PHKG1 NAPEPLD GADD45G LPL ATP6V1C2 NDUFS2 NANS MYBPC1 CALM1 EXOC3L1 UQCRB SLCO2B1 NETO2 TTC13 UBE2Q2 NUDT12 PYCR3 PODXL YPEL5 HAT1 ABRAXAS1 MT-ATP8 TMEM119 GUCY1A1 MCTP2 CBARP SFXN5 GDPD5 HHEX KLHL5 NAALAD2 FOLH1 TENT5C HADHA CNGA2 BRD3 TMEM182 PPP1R1A BORCS6 RASGRP3 PTBP3 PLK2 PCDH1 PGRMC1 MYF6 CAMK2D ANO1 NUBP2 KL PGM5 TSHZ3 BMP7 NET1 ELMO1 NRK ADGRL4 SEMA3F SLC61A1 ACAD9 LPAR4 MT-CYB NDUFA13 ACVR2A PRKD1 MGST3 RAB9A ARL11 RERG ME3 MAGI1 ZNF366 B3GNT5 ENAH TGFB3 ANKRD50 WTIP SESN1 CPEB2 UPF1 EYA1 MYOT AGXT2 ACADL SYNPO2L EPB41L3 HSF2 MFSD2B ABCC8 BICD1 PPP1R9B LBH OLFM3 GLIS1 PAQR9 ADGRA1 PROKR1 TENM1 GNAI1 TACC3 ASAP2 SYNE1 ALKBH5 SDHB PAWR PLAT ABHD4 NUAK1 KCNJ11 DCTN1 MRPS27 ATG9A GABRA2 GPR68 PGM2L1 NAV3 RNF24 ABCC5 PIK3R4 CDO1 ADRA1D TTLL4 PRUNE2 UQCRC2 SOX18 DOK5 H1-10 ADORA2B NFIL3 TBX4 TDG ZRANB1 HSPA12A PRELP PRDM11 WASHC4 PLPP2 ANGPTL1 EN2 NAXD ALAS1 ATP5PD DUSP6 PIK3R6 TNFRSF19 KBTBD8 WDR90 SNCAIP WDR54 FBXO48 ACADS ENTREP2 SPON2 TFPI2 SLC35F1 TMEM171 CLCF1 CALCRL SH2D3C COG5 LMO2 RBM38 TNFRSF11B FAT4 ACSS2 TLN1 WDR76 CLSTN3 NEBL CA4 RILPL2 PDHB SH3PXD2A SIK1 F3 SSH2 ARHGEF28 NOS1AP REPS2 NSG1 RSRP1 SENP8 CPQ BIN3 CACUL1 PDE5A SMC5 ZFAND6 TBX15 METTL6 SLC5A6 EPHA3 JPH3 DISP3 TECRL PARP9 ELOVL7 TRIM63 EDA HOXA5 NUP50 B3GALT1 PHKA2 SLC35G1 WFDC1 ABHD6 ITGA4 PYCR1 CRH CMSS1 POFUT3 TBPL1 BLMH SLC6A6 COQ5 MCCC1 GHR GASK1B LRRC8C COX6A1 ABAT ASPA PHKB HECW2 C1orf198 FRMD5 PARVG GCDH NDUFS3 ITPRIP EML3 F8 SH3KBP1 ST8SIA4 SDHA ESCO1 ACOX1 IGFBP7 SLC16A10 TRPC6 METTL25 WDR25 MLLT3 VPS37B DGLUCY CAMK2A PLCXD1 ACSS1 SIM2 GPR155 FLNB FAR2 BLVRA ADIPOQ NHLRC1 PIGA NRBF2 TCIM HOXA7 MACF1 KCNE5 ITPKB MYL9 CCDC157 CTDSPL NDUFAB1 ATP5MC3 SRGAP3 CLCN1 DGKH TTLL5 FANCI MINPP1 SLC10A4 EGLN3 SLC31A1 KIF23 TAL1 GRAMD1B TCN2 UGP2 PDE3A TNN IFIT5 FITM2 PGAM1 KLHL40 CDK5 HEY1 NHSL2 COL4A2 DIAPH2 KCNMA1 NIBAN2 LRRC14B FAM13A MN1 IGSF21 SMAD1 ECH1 TC2N ZSWIM5 VPS37C S100A12 MT-ND6 HNRNPH2 NPR2 EZR CNTN4 DYNLT2 AFG1L FBP1 KCNG2 NDUFA10 PDK2 TMEM204 STAB1 CLINT1 PFKM AKAP1 PCMTD1 ASB2 SLC40A1 PTN ST6GALNAC4 PECR WDR41 MYLIP MCM4 FGR CDC42EP4 FHL3 EDIL3 DGKD RNF103 PCBP4 MT-ATP6 TAF7 KLHL11 ABHD3 GPD1L KATNA1 SYNC DENND2C FAM76A COQ10A ADCK2 TNFAIP3 B4GALNT3 TNS2 ZNF106 NHERF2 EAF2 LUZP1 ANGPT2 MTERF2 AGRN MT-ND4L PSPH NRSN1 PRKCD SUOX ILDR2 MAGI2 SUMF2 S100A16 LIN52 GRK5 NDUFV2 IQGAP1 GCK MEOX2 ESR1 RIN3 GUCY1B1 CCDC149 PPP1R14C GSTK1 SREBF1 MYOZ2 CCDC6 SOX5 NUDT1 MT-ND2 RGMA IMPA2 ATP6AP1 PSMD6 SH3BP4 NEXN TRIM55 KCNJ8 FAM114A2 CNN1 CAVIN2 TFRC OTUD3 PTGR1 M1AP AGBL1 FEN1 SPTY2D1 EDNRA RAMP3 ZNF365 LYRM2 NCAPH2 ZNF608 FRMD4A ZC3H12B GJC2 TPM2 ANKS1A IRF1 MTFP1 LRRC56 TTC24 CADM1 LDB2 DECR1 PCDH19 HNMT NOCT GREM2 RTKN2 TRANK1 TMT1A MCL1 DIPK2A PCSK1 RFTN2 ATP1B4 RNF19B RAB20 C3orf18 CAV2 PM20D2 LRRC8B ABTB3 SLC16A12 THSD4 SLC19A2 IQUB GCN1 ZFYVE1 ARHGEF9 ASB18 CPED1 CSRP3 MPC2 SATB2 JAM2 CTSV TBX2 NDUFS8 GOT1 LEF1 IDH3B SPAG6 FSHR CTNND1 KIT PTP4A3 KANK1 PFKFB3 TSC22D4 ATCAY SYNJ2 CISH TNFRSF9 PKN1 VOPP1 PANK1 NDUFB8 NEURL1B ACSL4 MYH9 FAM124B MEIS1 ZBTB40 SLC25A42 STYK1 TPST2 GALK1 RPL3L RASSF9 CNOT12 ALDOB PIGL ROBO1 IRAK4 AFAP1L2 MYOZ3 APOC3 GANC IFT172 MYLK RAPGEF3 ELL CDYL2 PLCD3 ECI1 TPH1 CCND1 CACNB2 STAU2 HMGCS2 ECRG4 COX4I1 S1PR1 CHAC1 LRCH1 ETFDH ZFPM1 KLHL3 CDK2 BTBD19 TMEM38B DIPK2B NCEH1 FABP3 ANPEP KCNB2 RAB33A ULK1 IFITM5 PELI3 TRAK1 MSC ANO8 TMEM26 PTPN13 GRAMD4 TEK USH2A ADPGK OPHN1 ST8SIA5 BDKRB1 RGS4 STRBP GART TBC1D24 OSGIN2 GJB2 TRABD2B SMOX SLC4A7 CEP131 MFSD2A ATP5PF ACKR5 MGARP ROR2 ZBTB25 TPM1 SLC26A5 CAST WFS1 TGFB2 PGK2 LMOD2 IMMP2L NMNAT1 YAE1 BTAF1 TIE1 ARX LTBP1 PTGES2 WSCD1 LY75 NNT IL7 SDC1 PKD2 PDE7B ZNF516 CYP39A1 RFX3 MYOM3 KLF9 NPTX2 GLS2 HOXB5 RFESD IL6ST LSM14B ANK2 ADGRF5 GNG10 ANKRD2 F2RL2 PAH SMPX APP LYN SLC9A5 CDK6 TMEM164 COL4A1 PPP1R3A COLGALT2 FBXO30 CASK ACKR4 TGFBR3 ZFAND4 PALD1 ANGPT4 ZHX1 CTTNBP2 BARX2 TLN2 SPSB1 PDLIM1 UBE4B BEGAIN GJB6 HENMT1 KITLG SOCS2 CAPN3 LDHA TM6SF1 TCAIM OGDH GSTO2 RPP25L SNAP25 RNFT1 SLF2 KCNS1 HOXC10 DIPK1B LZTS3 RHOJ ATRNL1 ZFHX4 CD2AP SLC15A4 AHSG GPC3 WNK2 PTPRB ZBTB47 CCDC88A OTUD7A AIF1L ITGA11 CFAP100 CS INHA MAPKAPK5 OGA DCP1B AADAC NKX6-1 ARIH2 KDM1B HDX DLL4 MCF2L2 KPNA1 LHFPL5 PHLDB2 SEMA3G GEMIN8 NT5E GSTT1 ARHGAP40 RBMS3 EBF1 TIGD5 UTRN CEP83 PANX1 GREM1 HOXC9 GPRC5C KCTD15 ARHGAP25 NKAIN4 TUBA3E ABHD18 RPL22L1 HSDL2 B3GALT2 ALB PRIM2 JAG1 SLC25A17 TFPI SH3GL2 ZNF503 RETREG1 FHL2 BCO1 LHFPL6 CUX1 FXYD6 ANKRD10 MGLL PCNX4 IL15 FLT1 UQCRQ UCP3 TMEM108 KCNF1 CEBPB MYH7 KIF11 PISD PTPRE RMND5A SNTB1 ZNF385A STRIP2 CA6 CACNA2D2 OASL KLHL42 CREB3L1 ATP5F1B PGP HADHB ELOC PRRC2B FBP2 UNC5C IQSEC1 NKD1 HAX1 LIMS2 SKIC3 CXCL12 GCNT4 DUSP14 SHROOM2 TMOD1 GDA GJA1 GUCY1A2 RPL3 KCNN2 GIPC2 FBXL4 KCNJ15 SERTAD4 NAA25 EPHA8 TLE4 ARHGEF10 AASS ANKRD9 TFEB KIAA1191 EML4 SIKE1 CPLX3 AFAP1 ESCO2 LETMD1 DBNDD2 SORBS2 ASB14 CMKLR2 XIRP1 IRS1 GPAM ST8SIA2 BBS4 NRARP CEP78 NOS1 PLOD2 RNF207 CA8 GALNT12 RASD2 CACNA1S SLC43A3 HACE1 FNIP2 ABCG1 SIAH1 BMAL2 ETFA GALNT14 DHRS7 EIF2S2 DACH2 CACNA2D1 KLHDC3 PDP2 FLRT3 TSHZ2 DNAJB4 PDE4D MID1 MYH7B MYO1B CHRNA6 APPL2 ECHDC1 CYP1B1 ADGRG1 SMTNL2 HTATSF1 PAK5 CDH11 MTCL2 TMEM120A DNAAF6 NR4A2 SH2B3 CARNS1 PDK1 TSPAN4 PTPRG APOOL UQCRFS1 FHL1 ASPN ZNF385B CYP2U1 NDST3 MAP2 RTKN NUP43 CREG1 PRKAG3 HGD GRK3 LAMA5 CFAP70 TACC1 PPP2R2B UBA6 DPYSL5 AMPD3 LARGE2 SHOX2 CCDC25 RCAN2 FGFR2 FAAP100 G6PC3 RNF150 LHFPL4 FTH1 PRR5L PNO1 TGFBR2 NR2F2 OPN4 MICU3 PHKA1 CDKN1A TMEM43 AQP3 RTN4IP1 HOGA1 MOSPD1 RDH10 LRTOMT POMK MYL12A PKIG SNAP47 ORAI3 CX3CL1 WDR26 STS DENND2A TNC ARHGAP31 MSS51 STARD13 DEXI VLDLR TET2 CASTOR1 SCAMP5 TMEM132E JADE1 HPS3 SCN4B CMTM7 HOXA3 COMMD6 DNAJB5 SLC16A7 VAMP1 DEK ATOX1 SLC41A2 MCF2L SYNPO2 TLE5 WDR89 RC3H1 DNAJC28 ARMC1 CTBP2 GAS6 NDUFA5 ATG2B KDR SEMA5A CARHSP1 TMEM65 EGFLAM MYRF RXRA DLAT RAD54L ZNF703 MKNK1 PON1 MICU1 CCN1 PYGB CDH5 AGPAT3 TNPO3 LINGO1 HSPG2 HECTD1 RECK WSCD2 MC5R CCDC85A JCAD EHD4 ADAM22 MT-ND5 VASH1 ALPK1 CEBPG EIF4EBP3 RUBCNL MB21D2 LRRC40 RCSD1 SLC16A2 IER5 MORN3 ITFG1 PPP1R12A NPAS3 ZFP36L2 ZPLD1 BCL2 IRX5 RAPH1 LRRC8D DUSP1 NHSL3 PREX2 RAPGEF5 REM1 PARD6B FRMD3 AOX1 TTL PHYKPL MB ABR PBX4 BAG3 SEMA6C TMCC3 AGPAT2 TEPSIN CIT ADIPOR2 PTER STARD8 FAM13C MPPE1 GPCPD1 GULP1 PDGFRB ALS2CL MTMR7 PDGFB SLC16A9 ATP10A KCNC2 TTR SLC19A1 MT-ND1 DLGAP5 GRIN2C TPP2 HECTD2 H2AZ1 WWC2 DNAAF10 FMNL3 NOC3L TJP2 TARDBP PLEKHN1 RETSAT RND3 HPSE2 ONECUT3 KPNA2 PAPPA GYS1 DHRS4 PDRG1 PALM2AKAP2 PXDN SVIL SLC9A7 MPV17 ZC3H12C N4BP1 CCND2 MT-ND3 TNPO1 GPRIN3 RAP1GAP FAS GRM4 NTN4 AKAP12 UBE2B AGPAT4 CD24 ACOT13 MCEE ZFAND5 GAB2 OSTC RAI14 RAD23B TGM2 FLT4 SDK1 SLC7A5 MLH1 UBASH3B WBP1L ACSL1 ZBTB24 CHST9 TNIK TRIM45 TIAL1 CFAP68 FGF16 TMEM100 KCNH2 ETF1 PLA2G2E NXT2 KIF9 LAMA4 RARS2 CHIA NDRG4 WAC TTYH3 TIMP3 TSLIG3A ARAP3 ABCG2 RTN1 POLA1 SRXN1 PPIP5K1 GAPDH FZD6 ST6GAL1 BCAT1 MTPN PTCHD1 GPI GLUL EMP2 VAV2 NTNG2 HDAC7 APOA4 IL18 PDE9A CRBN PITX1 FBXL15 LDHB
